Paper: PMC4907783
Source: Rummagene, which extracts columns of genes from supplementary tables. Genes are given as human symbols even where the study used another organism, and not in the table's order.

Column: 10-1055-s-0036-1584241.nxml--Case
Caption: were lost to follow-up. A complete summary of the 19 cases is presented in **Table 2**  Detailed summary of the individual 19 cases of fetuses with congenital heart defects in ascending order according to head volumeC19C17C11C6C8C18C7C10C9C12C1C2C4C13C3C16C15C5C14
Genes (11): BBS9, C12orf57, C2, C3, C4A, C5, C6, C7, C9, PLAC8, SUPT20H
